Paper: PMC9860079 (part 2 of 2)
Source: Rummagene, which extracts columns of genes from supplementary tables. Genes are given as human symbols even where the study used another organism, and not in the table's order.

Column: mmc2.xlsx-Common_genes_RNASeq-gene
Genes (642): ZNF423 TPPP NSG1 HTR1B TNC ISLR GATA2 DUSP15 MYH13 NTF3 LINGO2 KLF4 REPS2 C3orf52 COL24A1 ARAP3 SIX2 SLC6A9 SLC27A6 IGF1 PPFIA2 NPR3 FOXO1 JPH1 SNED1 BDKRB1 FGF18 AKR1C2 ICAM5 RERG SNX10 ECM2 CGREF1 CACNG8 CSTA STAT4 TBX20 NR1D1 NHSL2 BAIAP2L2 C11orf96 CD7 MYO1D FSD1 DOK2 RNFT2 EMILIN3 ST8SIA1 VSTM2L NPPC TSC22D3 GALNT17 ADRA2C MCOLN3 IRX1 C2 FABP4 G0S2 RAPGEF5 ABCA6 CXCL3 ACE DDX43 TSHZ2 CYP2J2 ACSS3 HTRA1 SAA2 ZNF804A BIRC3 CCND2 CNTN1 IL33 BAALC IGFL3 HAS1 SLCO4C1 PRKN RD3 CXCL1 CCDC81 F8 FCHO1 ST6GALNAC5 PRG4 AJAP1 BCHE FLG PENK SLIT3 POU3F3 TMEM233 FBLN7 CXCL8 SYNPO2 ENPP5 C5orf46 BRINP1 CPA4 MAFB DAW1 ADRA1B NHS RASGRF1 MMP23B EGFLAM PCDH17 HOXD13 GAL SERPINB2 FAM228A EPPK1 CPM SSC5D FREM1 C4BPB OLFML1 SFRP2 C11orf87 HBQ1 ISM1 CRABP2 COL21A1 DLEU7 SYNPO ACAN RGS20 SOX17 HOPX SLC35F3 KCNN2 RPS6KA1 TRIM69 SLCO2A1 HOMER2 ANXA3 NIM1K COL10A1 SEMA3F SSTR1 PLA2G6 PABPC5 MROH9 MYRF CACNB4 SIM1 RANBP3L LRRTM3 PRRX2 FOXS1 CILP2 CPE COMP OLFML2A CH25H UBE2QL1 TCF7 EPYC ASNS LINGO1 PLN ST8SIA4 FCRL6 AKAP19 INSYN1 STAC SAMD5 PTGIS KRT18 CDH10 NFASC C1QTNF5 VAT1L PCSK1 VAX2 VSTM4 GIMAP2 PLD5 MOB3B ARHGDIB LSAMP SMKR1 STK32A TXLNB RTP4 FAM184B KRT19 STAB1 CSF2 ZIC1 DAPK2 FZD1 PRDM16 SOX11 CLMB TDRD9 CRIP1 SORCS2 S1PR5 SNCA PAPPA2 PCSK9 KRT7 TM4SF18 CCDC3 GGT5 HOXA13 RBM24 CHRNA1 ELMOD1 APOD SLITRK4 GPR27 SLC44A3 ACTG2 SERPINA5 RGS16 GPAM TRHDE ATP6V1B1 UNC5B GABRA5 SLC2A2 ITGBL1 MAP3K9 PCDH10 FAM20A PKLR EDNRB ST6GALNAC3 CYS1 PLEKHF1 COL16A1 OR51E2 VIT KCNJ2 SELENBP1 SNTB1 MILR1 DSG2 KBTBD11 AKR1C3 FCRLA CLEC3B FAM149A SHOX2 ABI3BP ST3GAL6 SIX1 TMEM100 PRSS3 DLG2 CATSPERT PPME1 SERPINF1 DPT PLXNA4 GPRC5A WNT11 L1CAM CCNA1 PLA2G5 MFRP TMSB15A RUNX2 NOS1AP MAB21L1 SDK2 SHC3 CACNA1G CADM1 INHBE CDH6 SUSD2 HSPB2 C19orf33 INAVA SLC7A2 KRT8 GATA3 IFI30 MAN1C1 TPD52 COL15A1 NKX6-1 OAS2 RTN4RL1 KRTAP7-1 PARM1 CXCL5 PLEKHH2 TACSTD2 FNDC1 SCUBE3 LRFN5 IQGAP2 FOXP3 ATP6V0A4 SAMD12 EBF1 KCNH2 BARX1 CDSN GRPR CXXC5 IL4 LYL1 C1orf226 ADAM19 KLF17 CYFIP2 LOC728392 NRK PIK3AP1 RUNX3 SLC1A4 PI16 PLPP7 SYCE1 MEST PTGS2 THPO COL25A1 ITIH5 VCAM1 FLRT1 ADAM23 ANKRD35 PSG5 RUNDC3B RASGRF2 PDIA2 CNGA3 SERPING1 GRIA1 TLR4 CSF3 RAB39B NIPAL4 LGI2 ADM2 EPDR1 ZIC4 TEKT4 ANKRD65 CILP UNC13D IL21R LTC4S CHRM3 PKP2 COL4A5 PSD2 DCLK1 TAFA5 CRLF1 ADRA2A LYPD6 CD180 GLIS1 TMCC3 CMTM8 FOXC1 SCN5A LDB2 TOR4A NPPB KCNK15 ATP6V1G2 MMP1 KCNQ3 TMEM88 ADRB2 KLHL13 MGARP DLX2 CDH18 NDNF COL9A3 HMGA2 HEPH HMGB1 APOL1 GPR65 ELN POU3F2 LLGL2 PCOLCE2 GPC3 RASSF9 ASS1 CYP39A1 MFAP4 PDE1A VDR SCX FGF20 DNAAF11 PPL RELN SLITRK5 SCRG1 CRACR2A APBB1IP BHMT NINJ2 TRPA1 GPRIN3 FABP3 MYOCD SMOC1 CDC50B IGFBP2 ZNF843 CRACD IER5L DNER SAMD11 CACNG7 ROS1 KCNJ15 CCN4 DDIT4 BATF3 MFAP5 IGF2BP1 PPP4R4 ALDH1A1 ESYT3 FAM43B PCK2 GPR158 SERPINB9 ACTBL2 MOV10L1 PALD1 CNTN5 GSTT2 SYT9 ITGB1BP2 LHX9 SELENOP OPLAH EMX2 SULT1E1 GRM1 AQP1 DLX5 TMEM26 XG EFHD1 ICAM1 TBC1D3C RIMS3 SLC14A1 AKR1C1 NUPR1 MEDAG CXADR KIAA0040 PYGO1 GDF10 ASRGL1 PRPH2 UNC5C MT1M CDO1 PLAC9 MYO15A ADCY4 GREM2 SDK1 DPP10 MMP13 GPM6B EBF3 DIRAS2 KCNA1 IL13 GALNT16 ADIPOQ NLRP2 BCL2A1 LOXL1 A2M SLCO4A1 CD70 GBP2 OLR1 GABRQ ADRA1D GRIK2 ZNF385D LRRC15 MMP28 BEAN1 RTN1 DHRS9 RNF112 SCIN NTNG1 NRG4 KCNIP1 CHRD CCN5 NRXN2 RCAN2 CARD11 KCNK1 TMEM178B WDR17 FBN2 ABCB11 NOX5 PRSS12 TMEM156 CYP11A1 SMIM1 COL14A1 KANK4 IL16 SPOCK3 LRMDA FOXD2 LSP1 GPRC5B ZPLD1 KY MYL7 TCF21 PNMA2 PRSS27 OMD HTR1D MEGF6 SYT1 TRPV4 DKK1 KLHL23 FRMD3 KCNN4 ANO1 IFITM10 PCDHB4 SLC25A27 FAM167B BOC IP6K3 LRATD2 NFE2L3 GPR143 STOX2 ITGA2 RASL11B TMPRSS13 F11R KCNH5 PRCD SCN9A VWA5A BMP6 ESR1 MKX IGF2BP3 KSR1 CTAGE15 CPS1 GBGT1 EDN1 EYA1 COL19A1 ARHGEF6 PSAT1 ACOT1 MEOX2 IFI44L AIM2 HGD SPTLC3 NGEF ASPN BCL11B RHOF DSC2 TBX15 CACNA1C IRX2 HOXD10 TLL2 NR4A2 TNFSF9 IL1R1 CHRDL1 TECTB PDE1C STMN2 DDIT4L ADAMTS5 ALOX15B KCNU1 CXCL6 ADAMTS10 ID4 FRMPD3 RIMS2 TAMALIN AFF3 ANKRD18A PTPRZ1 NPFFR2 MAB21L2 HOXB9 LPAR3 PLAAT4 SBSN ACKR3 PLPP3 MMP10 HHEX ANXA10 C1QTNF3 SYNDIG1 COL6A5 LRP1B HAPLN4 SHOX STXBP2 MAP6 THBS2 SETBP1 ARAP2 CD93 FOXF2 PTPRM SFRP4 CHRNA9 CXCL2 COL11A1 CHRM2 ITGA10 RGS4 RIPK3
